Gene lists read by software from the paper's tables and supplementary files (Rummagene). Names were converted to human gene symbols, whatever the organism studied; row order is not kept.

Genes (8): C12orf57, C6, C3, C7, C2, C4A, C5, C9
Column: chnr-2024-032.nxml-Table_1-Children

Paper: PMC11532357
